Source: Rummagene, which extracts columns of genes from supplementary tables. Genes are given as human symbols even where the study used another organism, and not in the table's order.

Genes (14): PVR CD19 BTLA PDCD1 CD274 ICOSLG CD80 ICOS CD226 TIGIT TNFRSF18 CD28 CD86 PDCD1LG2
Column: 41598_2025_99664_MOESM1_ESM.docx-0-Gene

Paper: PMC12049419
